Paper: PMC9867797
Gene lists read by software from the paper's tables and supplementary files (Rummagene). Names were converted to human gene symbols, whatever the organism studied; row order is not kept.

Column: 12672_2023_Article_619.nxml--Polymorphism
Genes (7): ASAH1, IL33R, BLK, IL1RAP, TIMP3, CTSG, IL6
